Paper: PMC7271518
Gene lists read by software from the paper's tables and supplementary files (Rummagene). Names were converted to human gene symbols, whatever the organism studied; row order is not kept.

Column: 13052_2020_Article_842.nxml--Known_genes
Caption: systemic condition (such as a neuromuscular disease or a syndromic illness – see Table **1**)  from B. Sadler, C. A. Gurnett, and M. B. Dobbs “The genetics of isolated and syndromic clubfoot”, Journal of Children Orthopaedics Jun 2019FLNBTAZPLOD2, FKBP10MYMKTGDSNDRG1SLC26A2CHST14DSECOL3A1AARSATXN10, TCTN2TGFBR1, TGFBR2, SMAD3, TGFB2, TGFB3FBN1, TGFBR, TGFBR1, TGFBR2, SMAD3, TGFB2, SKIPLXND1, REV3LCOL9A1, COL9A2, COL9A3, COMP, MATN3, SLC26A2GDF5PEX26LMNA, GDAP1CHST3EIF4A3WNT7ACOG4SKIRBM20DCHS1, FAT4
Genes (17): COG4, FLNB, WNT7A, PEX26, RBM20, SKI, DSE, CHST14, NDRG1, SLC26A2, TGDS, GDF5, COL3A1, MYMK, CHST3, EIF4A3, AARS1
